Gene lists read by software from the paper's tables and supplementary files (Rummagene). Names were converted to human gene symbols, whatever the organism studied; row order is not kept.

Genes (697): LIMK2 LRIG1 PSMD14 MAP2K4 NOTCH2 NECTIN3 NUDT17 MELK LIN9 PBX4 MYD88 MVD PLK4 MPST PGLS NFAT5 PELO NFKBIB NCK2 NUP93 MCOLN2 MBP METTL27 LAPTM5 MEMO1 PHF10 ITGB1 DUSP14 MT1E PLEKHM3 NFKBIZ LYPLA1 WDFY2 NCALD MAD2L2 NDUFS3 MTFR1L MRFAP1L1 RNF168 MSRB2 MRPL13 MPHOSPH9 FBXO46 LRP11 MYO1F MCM9 MMACHC MYO10 PAG1 PNP LGALS3BP PITPNM2 NUMA1 MRPL4 MFNG MRPL54 MPND NUDT3 LAMP3 MYO6 MYO1G SCNN1A NR1D2 PDE4DIP PARP8 MRPS7 PPIG MCEE PMPCB KIF20B MRPL34 PLEKHA7 NSA2 RPL6 TENM1 MSH2 MND1 MIS18A PFKM NAB1 NIPBL ORC6 RBM19 PPP1R3F PLOD1 MIER3 PRPSAP2 KDM6A SCAF4 MTRR MSMO1 MT2A MVK SDF2L1 STAG3 KLRD1 MST1 S1PR1 MAFB PNPLA4 MKRN1 OAS1 KLHL5 LAMP1 NAT1 NR1H3 MAGED2 PARVB NDUFS5 PARP6 MORF4L1 MTUS1 PLPP1 MYO1E SDHC MAST4 NR1I2 OPA1 NKAP PABPC3 MLLT6 NR4A1 PDIA5 MAD2L1 NAPSA NEFH PFKFB3 PTGFRN SEMA4F MTPN NFE2L1 MXD3 NDUFS4 GPC2 PRDX4 PMVK MYB NRCAM PTPN12 NCAPG PLP2 PLAUR PLAT PLAC8 NOCT MCL1 PCMT1 IDH3A PIK3CA PTPN9 MTSS1 RPL24 NOC3L PKN2 OXSM MIS18BP1 MAP3K5 MDH2 ELMO1 MIIP NBAS MICAL1 ORC2 MYC NBEAL1 PTPN1 ZHX3 MRPL41 SCLY PNPLA7 TCEA2 KCTD10 PIGV PEPD PTBP1 OTUD5 PIKFYVE ITGB2 LEPROTL1 MRPL16 MRPL9 MYH11 SPTBN4 MAP1LC3B PDE4B MANF MUC1 N4BP1 NDE1 LTA TCF7L2 NSMCE2 NEK6 NCAPG2 MEN1 PADI2 KIF4A LAMTOR4 OXR1 RFTN2 PIK3R3 RANBP9 LIG1 ORMDL2 PTGR2 RNF144A NEK7 RPL9 SRP72 MTMR3 ZFAND2B MZF1 MYADM LIN7C NARF MOB3A MSL1 MGAT4A PIGS METTL14 MYH10 NCF4 SLAMF1 MTIF2 HEATR1 MOV10 NREP TLN1 MRGBP QRICH1 TARS2 NKRF RNF41 NOC4L PLK3 NUDT4 PAK4 NLK LYSMD2 NGRN PPCDC MTFR1 ORAI1 OGFOD1 MINDY2 KIFC1 NHSL2 MICAL3 NPPC NPC2 LONP1 LRIG2 MCFD2 PAK1 NPR2 SYCE1L NDEL1 SAMSN1 RWDD2B NR4A3 PRKAB1 PTGIR RAD9B METTL8 TMEM208 NLRP1 PHRF1 MYO9B LY96 NENF PDK1 ZNF420 TPMT PRRC2A MBNL2 PRRC2B TMEM209 OXSR1 MED13L RAI14 PRKCZ TBCEL TBC1D4 NBEAL2 SLC11A1 PARP14 MPHOSPH6 NME6 R3HDM2 NFKB1 NAB2 MLLT11 NTMT1 NAV1 MTM1 LSM6 MRPL11 GTPBP3 LRRC45 NUP214 MAP3K14 LSR MRPL12 RIPOR2 PRKCD PSD3 PTBP2 NDST1 PSMD12 PCSK5 ZBTB16 MPP1 NME4 RARA MTDH MIGA1 PIK3R1 PPP1R21 RNPS1 KNSTRN TULP2 PHF19 SEMA6C NEU1 NXF1 NOSIP MAP3K9 MKNK1 NUP50 TAF13 NOL9 LSM14B MAP2K3 MRPL52 PSMD11 OXA1L PIK3R5 SPOPL PLAGL1 RIPK2 MLH1 PIAS3 NELFE MTFMT MCTP2 PLCL2 PECAM1 MOAP1 PHLDA2 MRPL55 MID1IP1 MIDN MTMR2 NCOA1 PTCH1 MRPS18B NDUFB6 NSMF NAMPT NCOR1 SYT2 RGL1 NUDT16 PASK NFIC SASH3 LAMTOR2 POMT1 MRPS33 PINX1 MTHFD1L PABPC4 NUDT19 MAEA NIP7 SBSPON TRABD RASAL3 PRRG4 LRRC42 RUFY2 NDRG1 RTN4 PDLIM2 SEC31B PPFIBP2 MROH1 PLGRKT PRDM5 MED11 NELFA LPIN1 NEIL1 MBTD1 PRNP PFN2 PIEZO1 PTTG1 PDP1 POMT2 XPOT ICMT NCAPH SMC4 PPAT NAIP PHF1 NDUFS1 PLSCR3 LY9 MYO5C PSEN1 PI4K2A PMAIP1 MFAP1 PLCG1 MNDA POLDIP3 MOSMO KLF7 MCUB NAA50 KIF3A LFNG MAN2A2 KPTN NCAPD2 MTCP1 NR3C1 PBXIP1 UFC1 PCNT NFIL3 COXFA4 NCOA2 NSMCE1 RAB20 PRPS1 SMAD7 MRPS10 MRPL48 NUP133 MLYCD NPM1 PDZD8 MAP4 IL23R PKD1 MCM3 SMAD2 PHACTR4 PCSK7 MS4A6A LSM4 RPS14 PLEKHH2 MRM2 RNF167 UBC NAA16 PKN1 PI4K2B SLC71A2 LIPA NTAN1 NSMCE3 PRKACB MRPL40 ERP29 MAPKAPK3 OAZ2 MLKL RGS2 MAPRE3 NR3C2 NOL12 MYO3B LRRFIP1 SLC38A7 MGLL KLF10 MAPK7 PICALM PISD OTUD1 METTL21A PHB2 LPGAT1 MRPS16 LYL1 LPIN2 ZNF513 MTMR12 MECP2 ZNF251 RPS27 IRF7 S100A10 MX1 RAE1 NDUFA6 INTS2 MIF4GD PLAC9 PER1 MON1B NFXL1 MSRA MED13 RIOK3 GEMIN4 MPEG1 MBNL3 KLF6 MYL12B P2RX7 PCCB MVB12B RASA2 MGAT2 MRPS18A NDUFAF1 SATB1 MCM2 MRPL35 PYGB MRPL27 PLEKHH1 RAB21 NDUFS6 PLXNC1 PCNA NAGLU PTPRJ PERP NXT1 MYO5A PATJ ZBTB22 PAX6 PFDN6 MYLK SCCPDH MMGT1 NUDT18 PIGO MTERF1 PRR14 MED30 NUDT2 SERPINB1 RAD50 MIEN1 PRDM1 NLGN2 NBEA MTG1 SLC1A2 TIMM44 NCOA5 NOP14 PAIP2 OLR1 NOC2L PDE3B MAFK NFATC1 ZNF786 PLCL1 PLEC ZFP14 NABP1 LYSMD1 NUCB2 MREG OSBPL1A IL18R1 NPAT NLRX1 KMT2E NFATC2IP NUFIP1 PIK3CG ITGA4 PRPF19 NPM3 PRX MDFIC TNF RRBP1 PATZ1 LRRK2 MZT2B PDRG1 RPL7 NEURL4 NAGA NFATC2 OLFM2 NAA20 MAK16 REC8 ITGAX MLEC NCKAP1L MRPL28 PLAA MYBL2 MAP7D1 MMD MAF MRPL22 METTL2B MSANTD2 NPHP4 LMO4 NIPAL3 METAP2 INSL6 MRPS11 PAPLN PCBD2 ITGB7 WDR74 MVP MOGS PHLPP1 LXN PLEKHA3 LMNB1 NOP9 SLC31A2 MRC1 MRPS12 STON1 OTUD7B TK1 TRAPPC6B NEDD4L OSTF1 TDRD12 NAA30 PHF13 LAT SCML1 MTHFD1 MCM10 NDRG3 TLE3 LY6E MCM7 LIMS1 PLEKHA5 LDHA NEDD8 MRPL15 PPP4R3B PDXK MRPS22 NUP107 ORC5 POMC PPP2R5A OXCT1 MAP3K8 MRPL24 PEX5 POC5 MOB3C MUTYH TYW5 RCE1 OSBP PDCD5 PDLIM7 NPC1 NKAPD1 P2RX4 FOXRED2 RAB4A PECR WNK1 MED8 MICALL1 MON2 PDE7A NMRK1 MKLN1 NMI NQO1 UBR3 KIF2C PIGH PHF3 PKIA POLE4 NSD2
Column: BLOODA_ADV-2025-015894-mmc3.xlsx-Gene_Sets-Unnamed_93

Genes (701): RUNDC3B NFE2 RGS1 NAP1L1 RRP1 NME2 NCF1 METTL17 MED6 OXNAD1 OTUB1 MIDN NUP205 MPEG1 SERPINE1 MRPL3 TMEM42 RNF19A MCM5 NUP43 PHACTR2 PDCD1 NEK11 MIF SFMBT2 MRPS2 NFATC2IP PHF6 TMEM170B WIPI1 LPIN1 MVD ITGAL NME6 NFKB1 P2RX4 PRRC2A TAT PLTP LAG3 LAMP2 NR1H2 MAP4K3 PROCR MTMR3 MLST8 RMP64 RAB27B RACK1 MIB1 MOSPD2 NUDT4 KIF18A MINDY2 LPAR2 NUCB2 PLA2G6 MRPS18A PSME2 MICAL2 NRROS NDUFAF1 LTBP3 MOB1A PATZ1 NCLN NDUFA2 PEBP1 TAS2R14 MTMR1 PSMA3 NDUFA3 PPFIBP2 MRPL17 TRAK1 MSRB2 LPIN2 MTF2 MARCKS NCOA4 PPL PTPRJ SEMA3B MEPCE MYOM1 PJA1 GFPT2 NPPC SCG5 NFRKB RAD51C TCAP SENP2 SERPINB2 MRPL4 MCM2 MYO1F OS9 PTK2 PER3 PHF13 SBF2 MYADM SECTM1 MS4A1 PHPT1 PHF5A MRPL48 RNF5 NR1D2 PHGDH RNF114 PLEKHA2 MORC3 LEPROT RBM15 OSBPL8 MBTPS1 PAX6 MRRF NETO2 MPC2 RLF MRM3 NATD1 MKRN2 MFAP3 RNASET2 RALBP1 RAB11FIP1 NAMPT MEST MANBA KPNA2 NPHP1 MRPS14 PMF1 MCOLN2 RIN1 MRPL42 PLSCR1 MMAA UPP1 MSMO1 NSD3 N4BP1 PCIF1 MBD6 MICALL2 MKRN1 NLRP3 OSBPL3 PPM1B PRDM15 LYN MAP3K1 OAS1 MAT2A NBEAL2 NNT PAFAH2 MRPL24 MPP7 UCN PLXNB2 MAD2L1 PRRC1 NAP1L5 SDR42E1 NID2 MCF2L PPP2R5C MYBBP1A MTFMT MRPS22 PPARGC1B FKBP7 PLIN2 PLK4 NCALD NEFH NOA1 UBE3B ING3 OSBP MRPL28 WNT3 PROK2 TDRD7 PIK3R5 MAFK MAPKAPK2 NDUFA7 PCBP4 MBD3 MRPL18 SELL MRPS33 PIEZO1 OAZ1 SYCE2 PBXIP1 NEK3 RBM6 MEI1 PLBD1 KIFC1 MYC PDZD8 LTA PLAT PSMD6 MTM1 KNTC1 PIM3 MCAT ZKSCAN7 MCUR1 PINX1 TSPOAP1 MMP25 ZC3HC1 TMEM127 PRKCQ OLR1 POLA1 NET1 PDLIM1 NIN SLC17A9 MLH1 PIK3R3 IL18RAP RPL27 PFN2 PABPC1 MAN1A2 NSD1 RASD1 NAA30 PEX12 PRPF18 S100A6 PTGS2 RXYLT1 SPINT2 LRRFIP2 PARP4 PAM SLC7A3 NRM NRP2 SLC75A1 OSER1 NSUN5 TNFRSF4 PIKFYVE ZMAT2 MMGT1 NDUFB4 PLXND1 PTK2B NABP1 NUMA1 NEDD8 ETNK2 PITHD1 MXD3 LSM2 PIGV NACC2 NSDHL NOP56 TLR4 WDR89 MED9 PRKD2 NCK1 SLAMF6 LCP1 MRPL13 MX1 OSBPL1A PILRB PAOX PITPNA LETMD1 PCYT1A NAB2 NSFL1C PCBP1 MSN MRPL35 NFIC PKP4 M6PR ZMYND8 NDUFS6 NDUFB9 RPS27A MTFR2 PLIN3 PLA2G7 LUC7L3 SUB1 PPP1R15B NEDD9 MS4A7 PDS5A RANBP2 MPPE1 PMPCA NCBP1 OSTM1 PLXDC1 MIS18BP1 MRPL15 PCSK5 MAP1S MYCBP2 PELI1 ZXDC NFIL3 MOB3C PABPC4 TMEM214 ISCA2 SLC5A2 P4HB ITFG1 N4BP3 NDUFAF4 MRPS24 LTBP4 POLRMT MYH9 PCDH9 PICALM HEMK2 KLRG1 MCM4 PIK3AP1 TRIM16 RASGRP1 SV2A LGALS3BP KLF6 NR3C1 NACC1 KDM1A PECR ZNF646 RXRA POP5 N4BP2L2 PNPLA7 MTHFD1 ZCCHC12 RDH16 MCTP2 MRPS31 PAFAH1B3 PEX11A NANS NUDT1 RPS12 PDXDC1 MRPL12 PIP5K1C TES PLAUR PELI2 RHOH LRRCC1 MBNL1 PTPN6 NCBP2 MAEA MCM9 MAPK14 TELO2 MFSD8 LIMA1 NUP85 MPHOSPH9 MRPL1 JCHAIN PDCD4 NCF2 LHFPL2 MYEF2 MICA ZKSCAN4 NCAPD3 RFXAP PRMT9 MAP4K2 PLAG1 SBF1 RAB1A MTMR2 MMP11 NAPA KLRC1 LSM1 PFKL PDF PGAP1 HELZ PABPN1 METAP1D NEURL4 OPN3 MRPL39 MEGF8 MSTO1 SLC43A1 PRKAR2B MYDGF NUDT19 MLLT6 POLM P2RX7 PTPRE MVP MKI67 IDH1 NIT2 NPC2 NDUFA9 PBK YPEL1 RAD1 NDUFAF7 NF2 NR2C2 MCOLN1 NFAT5 NR4A1 MYL12B MRPL23 ITGB7 MTFR1 NOC3L MOSMO MRPL19 PGPEP1 MTX1 OSBPL5 KLHDC2 MRPS28 MTSS1 MYNN TMEM97 NUDT15 MOGS MX2 LRSAM1 LRIF1 NUP133 MAPKAPK3 NPC1 MAPK1 GPC3 PI4K2A MTMR9 HECA NIT1 MXI1 PRKCB NR4A3 NDRG1 LGALS9B NLE1 OFD1 SAXO6 LGALS1 NOG PANX1 POLR2M MPND NOL11 PDE4B LXN MIER3 NMT2 RHBDD2 PAPSS2 MSRB1 SNX29 SEM1 ITM2B LSP1 LCOR MRPS5 MOAP1 PADI2 TBC1D31 SBK1 KLRB1 PTX3 ECM2 ITGAM PRKCA PNO1 NFE2L2 PSMB4 MAP3K8 NEK8 SNTB1 NBR1 PEX1 SGO1 PLAC9 MRPL55 NDRG3 RANBP6 MRPL21 MYO7A MSRA MYBL1 NAT1 PHLPP1 TMCC3 NSA2 PLEKHF1 PPP3R1 MICALL1 MFF SEMA4B NUCB1 FPGS NME4 PLXNA4 OGFOD2 NEDD4 PANK4 RCSD1 NT5C3A PRMT2 PARP1 NIPA2 NCBP3 MFSD1 LRRC8D NARF MED31 LRG1 NSMCE1 MRI1 ODR4 ORMDL3 MTOR OGFRL1 PPTC7 TAF3 NAE1 POLR1A NAV1 PIK3C2A RANBP10 PTGER4 MOB3A MTURN OGFOD3 MCM10 POGZ RALGDS PHYH IL12RB2 NFATC3 NDUFB8 MRPL33 LAX1 SNN MYO10 LIPT1 NFYA MICAL1 RPL7A MRM2 PBX3 NSMCE3 LTB PTGS1 NUCKS1 RAB39B PPP1CB MPV17 TET3 P2RY10 NREP RPS14 PLCB3 PACSIN1 PARP11 POLD1 PSAP MRPL57 RNF207 PRIM2 OSBPL9 NOC4L ENTPD1 MYCBP NAA60 MRPL11 PKD1 MAP1LC3A PIP4K2A MSL2 MTRR MTERF3 NFE2L1 NRBP1 MAFF P3H1 MRC1 NEK7 MLXIP NDFIP2 MUTYH LGALSL SERBP1 SAMD4B LIG1 PFKFB3 NOL8 YPEL4 MAP3K7 SH3BP5 NSMCE4A NAA50 LRR1 MAFG PITPNC1 SEL1L3 NOP9 METTL27 RNF144A MYL5 LMO4 NDUFB3 MAP3K4 PLCG1 NAPG PLD3 PDRG1 NAB1 NAA15 MICU1 RNF157 RALGPS2 PNISR LDAH PCID2 NFATC1 PTPN1 NPM3 MYLIP PRADC1 MAGEF1 LYST ZNF284 MCRIP2 MRPS18C MCTS1 NOP10 MPP1 SSR4 POLE4 NOCT TLR7 NADK MT2A PJVK PSD3 PHF19 NIPAL1 INTS11 MYO1E MAP3K5 NOP2 NBL1 NCAPD2 RAB33A QSER1 PNP MGAT5 LONRF1 NFKBIA MYD88 PTDSS2 STAMBPL1 RBM10 PBDC1 PCBP2 MSI2 PET117 PCSK7 NRCAM
Column: BLOODA_ADV-2025-015894-mmc3.xlsx-Gene_Sets-Unnamed_94

Genes (698): MBOAT7 NUDCD1 NUBPL SHMT2 NUCB2 NINJ2 MUC1 SIGLEC7 PAIP2 RFLNB PTBP2 PRPF19 S1PR1 MAP1LC3A MCCC2 MRPS16 TGM4 PI4KA MMP25 RNFT2 NCLN PGM3 MTF2 IVNS1ABP NRROS NCAPD2 NCS1 LZTFL1 PHTF2 PPOX MAZ MT1E FST POLR1B NT5C3A IPO5 NMT1 TCEA2 MFN1 MAP4K3 PAPSS1 TNFRSF9 ZFP36 PEX12 NUDT17 NEFH MTA3 NDUFAF1 MRPL18 NDUFB5 PLAT SIGMAR1 RAN MRPL12 NDFIP1 N4BP2L1 POLR2L MED10 PDLIM2 MRPL44 ZFYVE26 MRPS18B PMM1 RANBP10 ZNF410 MMS22L MYO18A NIPBL LAG3 MZT1 MAPK11 RAB11FIP1 LRSAM1 NLRP12 SETD6 NCAPG2 MOSPD3 POLL SOCS5 MDP1 MVK PHF8 PLK2 NPC1 PLEK MOSMO OAS2 PPP1R8 NOL11 MS4A1 MCAM NDUFS7 OGFRL1 PEX1 SLC15A2 PTPN7 KPNA2 NHP2 PPP1R2C RIN3 STMN3 MAP1LC3B PANX1 PTGER2 ZNF354B KLRC1 MYO10 PDCD4 NSUN5 QRSL1 NDUFA3 MTMR2 MRPS25 NBN NSUN2 MGST2 PINK1 PHKG1 LITAF RMDN3 MBTD1 MRPL15 NRIP1 METAP1 OIP5 PNPO NAA38 PARP8 MRPS22 LACTB MARCKSL1 ITGA2B P3H1 NAP1L5 MRPS28 PYCR3 MYCBP2 NBDY PPIL3 PHF20L1 PMEL ZNF443 RAB40C N4BP1 PDXK MRPS10 PHLDB1 MRPS33 POP1 OXLD1 OSBPL3 MCM2 PSMB9 POU6F1 NT5E METTL23 ME2 NAGA SESTD1 ITSN1 NAE1 ZNRF2 PPP2CB NSMAF NR4A2 RPS29 MTMR6 PPIE LETM1 OAT NMRK1 PGAP3 FLYWCH2 NME7 LEAP2 RAB27B IDH2 LANCL2 MRFAP1L1 MTRF1L S100A10 MRPL21 P2RY13 PARL MED25 RASL11B PLIN2 MMGT1 RPGR PLEKHM1 KLRG1 NPAS2 NELFE GPN3 NAB2 RALGDS PARP6 PSMC3 LGALS1 NSMF MGA PPFIBP2 MLLT3 MCOLN2 NDUFV2 NUP62 LIPE NAAA MRPL23 PHC1 MCM3 SGTA LY75 MEF2A RLF PPM1F NETO2 PLCB2 PPP3CB MRPL33 RABGGTB PIP5K1C NBEAL2 RALGPS1 NAMPT NGLY1 NUDT9 PHLPP1 METTL18 NAA20 PAGR1 PMEPA1 PAFAH1B2 KRTCAP2 RXRA PMPCA LRP6 NUSAP1 MCL1 NME3 MRPL51 NSMCE4A KIF11 NAPSA MSL2 MTUS1 NCBP3 PEX19 RNF214 MTHFD2 PSMD1 MTX2 MAP2K3 MT2A NEDD4 PRKCZ PARP14 NTMT1 RAP2B PEX2 TMCO6 PGM2L1 MRPL42 SLC10A3 PSAP ZNF37A PHEX RRAGD PPA1 POU5F2 SELENOK PDLIM5 NTPCR NIPSNAP1 NEK3 MYO19 MSRA LCP2 NRDC LAP3 LXN RAB37 LMNB2 ZNF155 ZNF229 NGDN PNPLA7 NPEPPS MYO1F PARN PCGF6 NDUFA9 SLC25A23 NOP16 MKNK1 MTSS1 P2RX5 PLEKHH1 RAD52 RPS6KA1 OTUB1 RHOU PDZD11 MAN2B1 NTN4 RASD1 PECR SH3BGRL2 PCLAF REXO5 NOP56 NRP2 MRPL36 PIGZ MCTS1 PLAGL1 NECAP2 NISCH ITGA4 OSM NSMCE1 PAPOLA NMT2 RETREG2 MRPL24 NCOA7 OST4 TRAK2 SIPA1L2 MSN MTIF3 NAB1 RHOB MLF2 NCKAP1L LIMA1 PIK3CA SCAPER NVL PLAGL2 RRAS2 NABP2 SYTL2 MTPN LYRM4 MAPK12 NDUFS1 NASP MORF4L1 MAP2K1 NELFB PDE4B PIGS LNPEP NOP53 TNFRSF11A MTFR1L MPZL2 MAPKAPK2 RSBN1 PRKCA NDC1 RENBP OSBP LYPLA2 RPLP0 MTCH2 PDE6D NFKBID SPOPL PTGS2 MXI1 PSMA5 OTUD1 PLEKHA5 POLA1 POLR2E MAGOHB PHF10 NT5DC3 PCNP PASK TEX12 SYNJ2 NOTCH1 RAB27A NID2 EEF1D P3H3 MBNL3 PIN4 MCM5 NCOR1 PLA2G7 NFS1 SAMD4B LEMD3 MRE11 NPTX1 PELI2 NFKBIZ MOAP1 MTG2 TNK1 MYOF P2RY10 VMA12 NECAP1 MTMR10 NDUFB3 PARVG NPC2 MYO1D MTHFD1L POLE2 MDH2 NCK2 RPL27A NFKBIE NEK11 MOB3C PAM MTFP1 PPP6R3 PLXNC1 MR1 ZNF790 MXD4 NELL2 MID1IP1 NOC3L RBBP9 MRPL27 RASAL1 NIPAL1 NUTF2 NKRF MYBBP1A ITGAX POLR2M PPP2R5A NREP PLA2G15 MANEA MX2 PARP12 MTA2 MT1X NLRP1 NDEL1 MTX1 SLAMF7 NADSYN1 MKI67 NDE1 NUP210 TRAPPC6B MIS18A PLGRKT MMAA PKD1 SOCS2 MIPEP NCK1 PDE4D TMEM237 PKIG TRIP12 PELI1 MTMR14 PLAUR LPIN1 NKG7 PRPSAP2 PHACTR2 MRM3 NIPA2 KLRD1 RBM22 PIK3R6 MRPS6 QSER1 NAGK NFRKB SUN2 USE1 PLEKHG1 MINDY3 PAOX NDUFA7 PTP4A1 LRRC20 CNOT12 NUCB1 PHF7 MNT MGAT1 NUDT4 NDUFB6 UMPS LILRB4 XIAP NAP1L1 STX6 PDZD8 MTCP1 MRPL52 PMS1 THRAP3 OCEL1 PNPLA6 NR4A3 NR3C2 SERBP1 TCEA3 MICB GGA2 LIG1 PHLDA3 NFE2L2 SH3TC1 OSGIN2 MYH9 MYBL2 RNF123 PLIN3 PFKL PTPN20 PI4K2B PPP1R9B NDUFS6 NOP2 MLST8 MPZL3 PDE9A PIGL PFKP LTA MVP PHYH PRCC JUND PHF23 NDUFS3 PAN2 PSMB8 MYC MS4A6A NDUFAF5 NOLC1 ITGAM OGFR SPRED2 MOB1B MYO1E PBXIP1 NF1 PITPNC1 MRPL35 HIF1AN MRPL20 KGD4 MSANTD4 ITGA1 MAP3K21 ZNF496 SLCO3A1 PDE12 PDCD2L NFKBIA NDC80 LUZP1 NMNAT3 PLS3 ROGDI PHKB NME6 PREPL TMSB4Y NHSL2 TENM1 MYBL1 MPLKIP USP11 PELP1 MYCBPAP RBM6 MEST SGSM3 OGFOD1 RPL12 LSM4 SEC11C PACS2 SUN1 NUF2 NDUFB4 PITPNM1 PPIL1 MVD MYD88 NPIPA1 MNAT1 PPP1R11 MCM8 STAT4 NEDD4L TCP1 MPHOSPH9 NDRG1 PACSIN1 NEMP1 RALY TMEM269 RAB33B PRKCD PIK3IP1 PIGN PREB METAP1D PTPN23 PLPBP MAP3K1 KLRK1 SCAMP2 MAPK9 LY6E LGALS4 RAB18 PLS1 NSD2 MYB OAZ2 MKNK2 LRRC42 ETV6 ITM2C NUDT15 P4HA1 MCEE MDFIC RDH16 PDE7A TNFRSF4 SF3B3 PTCH1 PAPOLG MRI1 PCIF1 NXF1 PARP16 PLCG1 LY9 PABPC4 NLRC5 NEU4 PDIA6 NUAK1 WDR90 LSM2 NCBP1 SDHC POPDC2 SERPING1 RGS3 MCTP2 MBTPS2 IRF8 PCED1B MYEF2 NSUN4 NAGLU PACS1 P2RX7 PERP PLEKHG2 RAB11A OAS3 LIPC OSBPL1A NADK KNSTRN EOMES PDS5A MYH10 PSKH1 PHKG2 NAA35 MFHAS1 PPP1R7 MGAT4B NUP43 LTB NXPE3 MOV10 LSS PGRMC2 MPND
Column: BLOODA_ADV-2025-015894-mmc3.xlsx-Gene_Sets-Unnamed_95

Genes (693): OSGIN2 PCNX1 WFS1 MYB MT1E PAPSS2 PRPSAP2 OGFRL1 NXPE3 TUBG2 MND1 MEA1 NPAT SLC12A4 PLPBP NFKB1 NMT2 MYO1F OSBPL3 PKNOX1 PDXK NFATC1 PKN3 PLTP NDUFS2 NOTCH1 PTGER2 MVP MYDGF PFKP NR1H3 PIP4K2B PPP2R1A RHOT2 NMRK1 MAP4K1 MRTO4 RAB33A NDFIP1 NRGN KLF10 OVGP1 NET1 NOL10 PLPP1 ZHX3 PFKM ODR4 PITHD1 LAMP1 NDUFB3 MTHFD2 PABPC4 PHLPP2 RILP PAK2 POU2AF1 NDUFB7 PDCD1LG2 LAPTM4B NIT2 PAN2 LSR MGA PTMS NCF1 MYNN GPX7 NSMAF TRAM2 ITGA6 NFKB2 LGALS1 RNF14 MYH9 SLC1A2 MFGE8 PIK3CG PFDN5 MITD1 MOSPD2 MRPS12 SCLT1 PMEPA1 PMM1 TERF2IP SH3BGRL NAP1L2 MALT1 MYL12B NAXD TEX261 NLRC5 NDUFB11 OCIAD1 PGRMC2 ERLEC1 NKX3-1 RNF135 PRKAB1 METAP2 MRPL40 NLRP1 PHKG1 QSER1 PARD6G RAB11FIP1 MAEA RBM45 PLSCR1 POLR2A RAD51D RBM15B POMP PATZ1 MCM10 RPLP2 PSMB10 PTGS2 NAP1L1 SERAC1 OARD1 METRNL LIMK2 SLC47A1 PSMD13 RMDN3 SOCS3 MYO1E SELENOS NCEH1 TPK1 NSMCE3 ZNF443 MBD4 NDST1 PRKCA NUP210 MCM5 NLK NDUFV3 NPC1 PIP4K2A PSMD5 RETREG1 PDCD4 MRPL35 NAA25 NT5C2 LSM2 MRPL42 MRPS15 TNFSF12 MRPL3 VCPKMT MEST NUP43 RAB5C MRPL41 PRKCE NMI PPT1 ORC2 PDP2 MRPS31 COXFA4 MLXIP ZNF440 R3HDM1 JRKL NCAPH MTOR RNASEK PITPNA MRPL55 ZNF616 PPP2R5E PTPRK LYN NFKBIZ LAG3 MCOLN2 PLCG1 MXD1 NR4A3 PCBP4 PARP16 PRKD3 LGALS8 OSER1 NDUFS8 OAS1 PHC3 RREB1 MRPS28 NCKIPSD PRRC1 PID1 PTPN4 MRPL17 MTG2 PARVG NPEPL1 MPG NEO1 PTPRE PRDX2 MICAL1 ZNF563 PDZD2 RBBP7 MSRB2 PITPNC1 PRNP NSUN4 NOP9 MED28 MZT2B NTN4 PON2 PKIB MTPN NAT1 XPO7 MFHAS1 PTK6 NUCB2 PARP9 MPHOSPH6 PPFIA1 MATK PLEC SLC22A4 SUN1 PDE9A METRN RUVBL2 MELK MTG1 NAPSA RGCC RHBDF2 POLG2 NUP205 NUP214 MAT2A NDUFA8 MAP3K4 POMT2 PGPEP1 NPL RAB38 PFAS NAB2 RPL11 LMNB1 SYTL3 LACTB2 MCM2 PAK4 STX4 NOP16 LRRC40 OS9 NAGK MAP2K5 PCGF5 PROCR SFXN2 MFAP3 PIK3IP1 POLR3C MFSD1 LYRM2 MTFMT JAK1 P2RY14 MOGS NFU1 NDRG1 MYO9A PLEKHA8 PAM POLR3E MRM2 NOL4L PEX14 PIK3CD PSMB3 PARP14 PIGP NIN NEU4 NFIL3 MRPL4 NFKBID ITGAX KIF20A NOP58 MPC2 PIH1D1 MTSS1 MZT2A SEC13 NAB1 MXRA7 PRKACB PLIN2 THAP5 NMB PCIF1 RCAN1 PACS1 NNT ITIH4 PLAC8 RAP1A SCRIB MT2A PCSK1N PLCXD2 ORC5 MGRN1 LTA NRF1 NECAP2 PPP1R12B PNO1 SLA PGAP3 P2RY13 NUMA1 NT5E RBMS1 PAG1 USP12 PAFAH2 RARG PLP2 SLC27A2 MYC PLS3 PI4KA NEDD4 MINDY2 POLD1 MMP11 PGP LRRC8A PRPF8 SOD1 QSOX1 PLPP2 MYCBP2 LSM6 KATNB1 NPRL2 PLRG1 PLEKHM3 MDFIC POLE2 PIK3R5 LTB MRPL2 NCF4 LRBA ITGA4 TRIM25 PCCB PPP2R1B OAZ2 TRPM2 NANP PFKFB3 NEFH MYH10 ORAI1 NAA50 NEDD4L RPL19 PNPT1 MYBL2 NCALD NUDT7 MED7 NFAT5 PIK3R6 RGS3 MDM2 SAMD4B NSG1 MLEC NPM1 MTHFR PIK3C2A SESTD1 MYD88 NOMO1 PTPN20 PEA15 PPP1R10 MRPL39 PECAM1 MTMR2 MTX1 PPM1L TBX21 CNOT12 RASGRF2 SIRT2 MEGF8 RASSF2 RASGRP1 MGAT4A NUP62 PI4K2B PDE3B ZFYVE28 SOAT2 P2RY10 RCN3 MPDU1 NR3C1 TSC22D2 MRPL18 MFSD8 NUDT14 MTHFD2L PPP1R7 PARP1 PTPRC SOWAHC USP34 MACO1 NOM1 NME4 MPHOSPH8 MKNK1 RPS7 PEX19 OMA1 NT5C3B RAB1A TNNC1 SLC40A1 NRIP1 ZSCAN12 SETDB1 PACSIN2 RASGEF1B PSMD8 NR4A1 PLEKHB2 PIM1 OTUD4 NPM3 NINJ2 NPDC1 THBD SCML4 PADI2 PTPN6 PCMTD1 METTL1 HEMK2 PSME1 SRPK1 KLRG1 PNPLA8 RPL10 MPP7 MSH2 PRPF3 MFSD11 PRKCZ MACROD1 SNRPB2 PDCL PHLDA1 PABPC1 PBX3 MTMR9 PIK3AP1 FTH1 RNF6 NCAPG2 NOP56 TRO RPS16 MAP3K10 MTAP FAIM PTPN22 MRE11 SAR1A OSBPL2 NCAPD2 RHOB PEX11A MYL12A LGALS3 TRIM16 RAB33B PELI2 PCM1 PRSS23 NANS MTMR3 MKRN2 MTA2 NTHL1 OGFOD3 NOD1 RSAD2 NAA30 LPAR6 OSBPL8 MSN MMD NEK9 PPARGC1B LCP2 MIS12 PITPNB MCTS1 MS4A6A NABP2 PDK3 MMACHC MLANA MEF2C MRPS25 SCD NUDT1 RPAP1 PCBD1 N4BP1 RFLNB MAPKAPK2 LSM14A PHF1 ZNF575 NDUFA13 PAPOLG NAA15 MTM1 MEF2D HACL2 NECAP1 MAP3K7 LYRM4 GIMAP8 MTREX PHLDB1 PLEKHH1 NPC2 KLRK1 PISD NXT2 NUP133 OSBPL7 MRPL37 MTX2 NAGPA NUP54 STK26 IRF1 MRPL11 NFATC3 PLXNA1 PDE6D PEX13 MRPS16 POR MXD4 MIB1 MAPK7 MRS2 PDCD6 RPS3A MRPL36 NOP2 OLR1 MXD3 PRDM5 PLA2G12A LENG8 NCKAP1L RIC8B PTRH2 PEX11B PIP5K1A PLK2 MYO6 MYO5A NT5C3A NDFIP2 NDC1 PIAS3 NAV1 NADK JAKMIP2 PML NUSAP1 RAB20 NABP1 LMNA NDUFAF7 NEU1 PLCL1 RAB6A OAS2 INTS6L PDCD5 TFPT PLEKHA5 LMAN2L SCML1 MAN1A1 NFATC2IP SH2D1B PPP1R14B PADI4 POLR3A MAPK9 PER2 TCTA METTL15 NCBP3 MSI2 PDE7B RNF4 SSBP2 NUBP1 MCAT PEX2 MRPS34 NR1D2 PARP8 RECK NCSTN TEX12 MYLIP NCOA4 KLRD1 PDP1 MSRA TRIB3 MRPL23 MRPL34 NDUFV2 POLR1A HIVEP2 PCK2 POU2F1 PSD3 NDUFS3 NIFK NASP RBM4B NME1 NREP LCLAT1 MUL1 PDCD11 MIA3 PLCB1 PYGL MGAT5 MUS81 MZB1 NR4A2 NPRL3 RPL3 PBDC1 EEF1E1 MAP7 TMEM126A PRPS2 MCM7 PCSK5 NSMCE1 NCF2 PTEN PPID MAD2L1 SLC15A4 NOL11 MSL2 TIAM1 PKD2 LAMTOR4 NIPA2
Column: BLOODA_ADV-2025-015894-mmc3.xlsx-Gene_Sets-Unnamed_96

Genes (710): PCED1B PRR5 PITPNM1 PLCB2 PYCR1 NOA1 NUDT13 POLB SERINC5 EFCAB10 PTMS SERPINB6 NUDT16L1 PIK3CA NID2 MT1E PLEKHG2 NABP1 MTF2 PREP METTL9 LAMTOR5 SOCS5 MYBL1 MYBBP1A NPRL2 S100A11 MTBP PARP8 NAGA SH2D1B LRRC8C PARD6G OSBPL11 MCM10 SIPA1L1 PKP4 PRR13 NFAT5 PAGR1 MRPL58 PNPLA7 MAP3K10 PLEKHN1 PRKCD NEDD8 MIB1 MXI1 POMT1 PACRGL MAPK9 PDE8A TSC22D1 LAPTM5 NDRG4 NTPCR MED7 MYBL2 PHF1 NSMCE3 PTAFR MTA3 PCCB NUDT5 MCL1 RPL34 LGALS1 TCTA PRKAR2A PCBP4 PABPC3 ZNF394 PSMD3 MYADM PER1 OSER1 MTERF3 PIAS4 THOC7 MTM1 NDUFAB1 PLCL1 MYPOP MRPL17 PCSK7 PTPN1 KCTD9 HNRNPA0 ORMDL3 PDE4D RARA NUP160 NT5C3B N4BP1 MRS2 NDUFS8 NUAK1 PARP4 NRDC PYHIN1 PARK7 OGT NCAPH ITGB1BP1 OPTN RTL8C MGAT5 NCAPG PLN MOB3A NDUFA1 NRP2 MIGA1 P3H1 PDE6G PTCD2 JAML NXT1 RNF41 PIM3 NOTCH2 TSNAX GPAT4 POLR1B MBTD1 STARD4 PERP PLA2G15 NPC2 METTL1 PRUNE1 NAA60 LYRM2 METTL23 MSMO1 PSMD8 MYO18A LRRC23 POU2F1 LRRC42 NR4A1 NIF3L1 VASH1 PARP14 NME1 PLLP POP5 PDZD4 PRDM1 PPP1R16A MS4A1 NR1D2 NGDN PLXDC1 P2RX7 MCEE PAPSS1 NRIP3 RASA2 MON1B PPARD TRAPPC5 POLR1E PHF14 NMI PXDN PKM TXNRD2 MINK1 KLF4 STX11 NACC2 NCF2 NUDT1 NAB1 PARP1 MLYCD MCM3 PRR3 OBSCN PCSK4 MAP3K8 NUP85 MRPL34 NOMO1 MRPS25 RNF168 RTN4R NRROS MTCP1 MLEC MYOF NT5E SDHAF1 SLC25A38 PHLDA1 RBM14 KLRK1 MOB1B PLXNA3 MPP7 NEK4 SFMBT2 MNT NSMAF MZF1 RCBTB2 NFKBIE PRRC1 STYK1 MAMLD1 PJA2 P2RX4 LDHA MID1IP1 NAPRT MAK PREB PIK3CG PAPOLG NCALD RPUSD2 NPHP4 P2RX5 RPL29 TTL PTK2B YIPF2 PHF23 OTULIN MRPL40 NUCB1 ST6GAL1 NFE2L1 METRNL NR3C2 PSME2 PIM2 QSOX1 PLCE1 PHTF1 MTMR14 MYO15B OGG1 PFN1 NBEAL1 NPAT PDSS2 PCK2 RPS23 NPTN NLRC5 NDUFS2 VDAC1 ITGB1 SLC25A16 PHTF2 FUNDC1 MINDY3 MS4A6A NFKBID PSD MTRR MYH9 RNF4 NDC80 RYR3 PIN1 MYD88 PPFIBP2 RBL2 RECQL SLC35H1 PFKFB2 MGRN1 SMARCA1 PRCP METTL13 RHOH ZNF621 SERPINH1 IRF7 RCN3 NFKB1 SAMD10 RGS10 SLC8B1 PINX1 RPL39 MKI67 NFIL3 MRPL27 ORC4 THRAP3 PPIP5K1 MARCKSL1 RIF1 ST8SIA6 PDE4B N4BP3 MYO5A TOP3A MYL12B MT2A JAK2 ODC1 MREG RPL32 POU6F1 NCKAP1L NAPB PPP1R11 RAB30 RAB3GAP1 IMMT PDLIM5 PEX11A SEC61G PNKD NCOA1 NEK6 NMD3 NOP10 SKP1 SPAG16 MAN1C1 PISD TUG1 NSFL1C MCM2 ORMDL1 PCBP2 MRPL15 PTGER2 PLEK MST1 PDCD6IP PPP1R18 SLC22A4 PSMD10 PSTK PPP1R15A NAF1 NLRC3 PELI1 PGAM5 PPT2 MICA PIK3IP1 OXNAD1 OTUB2 NDUFA7 MAD2L2 MSANTD4 NCAM1 NAAA RBMX MPI POLR3D OSTM1 NDUFB6 MCM4 NTRK2 PRDM10 MCOLN2 SLC27A2 NSD1 TNS2 MDFIC PDZD11 PLSCR1 NATD1 NBDY PLXND1 PFKFB3 MYCBP MORF4L1 P2RX1 NBN NDUFV2 NELFB NAIP NEMP1 KIF22 PATL2 RMDN1 NLK MTHFD1 NDUFA13 NOP2 MZB1 ORC1 NDUFS3 PRAM1 NANS PIP4K2C MEF2C PLEK2 TCEAL9 MRPL20 P2RY11 MRPL37 LRWD1 OAS1 RAI1 RBM42 MTFMT POMGNT2 NCOR1 LIMS1 RAB25 PCMTD2 OPLAH RMI1 MAT2A PDLIM2 FAM111B NMT2 NAMPT MAD2L1BP MOB2 POU2F2 PDE3B PCMTD1 TRIP12 MBP ROGDI NUDT12 NOL4L NUDC LONRF3 PCSK6 NUDCD1 PBXIP1 NQO1 PHF20 RHOC TMEM63B NTAN1 PLAG1 SATB1 PIEZO1 PGAM1 NUDT17 PTPN11 ZNF480 RAI14 RFLNB OAS2 NET1 PIGC NAA10 MAP1S SPAG7 PICALM PABPC1 PHLDA2 MCM6 PRKACB PAN3 MELK NUP62 SCN1B P3H4 SEC61B LRFN3 PRKG2 PDE4A NAA16 RABL3 NUDT18 POGLUT1 COXFA4 NFIC TNFSF14 MRPL11 TRAF3IP2 OAZ2 NUP58 MPP1 PIGK PAFAH1B1 ITGAM NPL PATJ LYN POLD2 PARP12 PHLDB2 MBTPS1 NAA50 MKRN2 PIWIL4 LGALS4 PBX2 PEX5 PROCR MMAA MTX3 MFN1 PCDH9 P2RY13 NMNAT3 LUZP1 NECTIN2 SECISBP2 MYO1E PMPCA MTDH PKIB MRPS12 PLAC9 NUDT22 SLAMF8 OTUD1 SEC11C PCNT GRAP MIS18BP1 MAPKAPK2 NDUFA5 MED12 TXLNG NFE2L2 NUDCD3 RABEP1 PAK1 PHKG2 MICAL2 PLEKHB2 MPG NOTCH1 MYC PTPRJ NR4A3 NR4A2 NOP9 MOGS NAPSA NCK2 RGS14 PDIA5 PGK1 PIP4K2A ETV6 PLOD1 ZNF462 MTFR2 PIK3R1 MRPS26 MFGE8 THAP12 SMARCA5 RAB11A PRPSAP2 RAE1 KCMF1 PDP1 MRPL47 NRSN2 PHLDB1 NFAM1 RIOX2 RBM15 N4BP2 LBHD1 PDIA3 PODXL MRPL18 TFE3 PREX1 RAD51D MRPL36 RBPJ NRGN NELFA PSAP NNT NFKBIA RAD51B PDCD10 MBTPS2 PCSK5 MTFR1L NBPF10 PLEKHO1 ODF2L PTPRC MKRN1 PAFAH1B2 OST4 PLXNC1 TRIM36 NAA38 MYEF2 NOP56 NRM NCF1 USP7 LPCAT2 MTFR1 PLCXD2 KCNK5 MRPS15 RPS6KB1 NUB1 RGS13 MRPS16 NCAPG2 RMND5B ZSCAN31 PLK4 NIPAL3 PCTP MBNL1 TEX9 NFKBIZ PAN2 MTUS1 SNIP1 MLLT3 MTSS1 TBC1D15 PNPLA6 RASAL1 RPS13 MRPS17 PCGF5 MRPL23 PDE4DIP MICU3 MAP3K1 TIMM17A PLD2 RNF38 MVB12B SPINK2 MRPS11 LONP2 RCN2 MFSD1 NDEL1 PPP1R35 RPL19 NDUFA8 RNF144A POLE2 PPP2R5A NDUFAF1 SMTN MCUB OMG PCBP1 PDE6D PSMD2 LPP RAC2 PRPF3 NUBP1 NDUFA2 PGLS NCAPH2 MSH6 MRPL50 PTS MED10 PRMT2 MAP3K4 KRTCAP2 NCBP1 MCRIP2 PLEKHA1 MRPL57 PPIH METTL16 TGFB3 PRPS1 PIPOX PLEKHA5 NGRN PPBP NDFIP1 MPRIP NHP2 TMEM102 POLH NREP MYCBP2 PDK1 TSPAN6 RREB1 MYO1C MTERF2 MAVS NDUFA10 PLA2G7 NCOR2 MRPL42 MTURN MORF4L2 MRPS28 SLAMF6 PTCH1 RNF32 NOG MFHAS1 PRNP MYB OGFRL1 NAA20
Column: BLOODA_ADV-2025-015894-mmc3.xlsx-Gene_Sets-Unnamed_97

Genes (692): MYO18A RPL27 MGAT4A LARP1 MDFIC RHOA PBRM1 P2RX7 PLLP PPP2CB NDC80 RENBP MVD PKN3 NRIP3 SESN3 OVGP1 MICU1 NSFL1C PRRT1 RBMX2 FBXL14 PSMC3IP THRA KLF6 SYNJ2 POLE4 KDM4C MRPL37 NUP160 MYH11 RAD54L SLCO4C1 PTPN2 PLAUR NUP210L NCBP3 PSMA3 NGDN MELK PIK3C3 NCOA1 PRDX1 NTPCR PTPN14 NANS MRPL35 MEMO1 MTFR1L MTREX NOP58 GPAT4 ITM2B MPPE1 NPRL2 NUP54 MTURN PEX19 MRPL10 QRICH1 NDUFA13 RIBC2 PRELID1 SEC61G REPIN1 PDCL SUV39H2 RAD23A SLC6A6 NR3C1 PCTP NCBP1 MIOS NOSIP RNF44 MEST NCOA5 RSRP1 NEK7 NPHP3 NAGA NDUFB3 NR3C2 MAN2A2 NRGN TYMP PLA2G15 LPIN2 RGL2 TRO RAB11A PRMT7 P2RX4 NUP50 NAIP PPP1R15A NFKBIZ PTCD1 NR4A2 TTI2 PIGK NUP205 RBBP4 MYH9 RNF144A MRPS16 RHOU MYBL1 MYSM1 PCBP4 PLD3 NDUFS1 MICAL2 RPS17 MLEC MEX3B RPGR MRFAP1L1 MLYCD TIMP1 POLR1C PNPLA7 NAA10 MED20 ZSCAN2 PSMD4 PDLIM7 RCCD1 NHSL2 PIH1D1 MED7 PDZD4 NR2C1 QSOX1 NDUFA9 NRROS PAQR8 SPN PTPRM NDFIP1 RNF169 PLD1 NISCH RASGEF1B RMND5B RBMS1 NOG PLS1 PPM1B NET1 ITCH SUFU MRPL39 KEAP1 MRPS14 OGFRL1 PRKAR1A RPL8 P3H1 OSBPL1A MLF1 PRIM1 PDCD1LG2 MTHFS SARAF NUS1 ZNF713 NLRP1 NLRX1 MYO1E MNT NOL8 MMP9 MYO1F MRPS23 OCEL1 PTPRA KGD4 MCUB OSBPL3 NFU1 PPIF NDST1 NAB1 MRNIP POLM TRMT2B SAP30L IRGM PNPLA2 MTFR2 NAPG PDE4B PLXDC1 PCNT NBN PLAC8 MSL1 SGSM3 ORAI1 NDUFAB1 OSBPL9 PBX4 PVR NXT2 NCDN OTUD6B NCF2 SLA KRTCAP2 NCS1 SCN1B MYEF2 PADI2 PAFAH1B1 PBLD PEX5 MAU2 NCALD MDN1 NUP43 MXI1 LY6E PCCB METRN NAA38 PYCR2 MVB12B PLAA SLC16A10 MAP7D1 RPS7 PRCP PALLD PDSS2 RAB4B OTUD7B NPEPPS VAMP7 PAPOLA NCOA7 SLC2A9 TGIF1 PLEKHA1 ZBTB43 NDUFC2 RAB11FIP1 RGS9 PDXDC1 PRKCA PPIA MRPS34 MCM9 PADI4 EFR3A MVP MYO1G PDP1 MT1E PRKACB NCOA3 NASP ORAI3 PKP4 MAP2K1 NAA15 LSM2 PDCD2L NOP16 PTGS2 NFKBIB STK38 PIM3 PLOD3 RAPGEF6 OXLD1 KCTD9 PLCG1 RAB11FIP4 NFE2L2 MKI67 PAN2 PLCD3 NCOR2 LRRC8B LGALS1 PEPD HNRNPA1 RAB9A SLC44A4 OXCT1 NDRG1 NEMF PIK3AP1 PLEKHM1 NIP7 NDUFB5 POMC MPV17L2 PAK2 NEU1 NUDT18 ETV7 R3HCC1L LTA NPL TMEM80 PAK1IP1 PRUNE2 MSL2 NSMCE1 PHLDA2 ROM1 PIK3R5 LRRFIP2 MFN1 ORC6 RGS3 NBL1 MX2 NRP2 MTSS1 MFAP1 NFE2L3 MRPS33 PALB2 PLCXD2 MTPN NUP37 PDXK NSUN2 NRIP1 MRTO4 NUP214 POLL RNPC3 NUP107 NFKBID NCSTN NOMO1 OSER1 NUDT9 PLS3 MEOX1 MCM3 MAPKAPK2 THEM4 NFKBIE NAPRT NDUFA1 HEMK2 RPL37 NMT1 OSBPL8 MICAL3 PITPNA SART3 SCCPDH NXPE3 TOP3B SLC35E2B QPRT NSMCE3 MYOF PPIH SRA1 NABP1 MCM7 PHF2 PLK1 RTN4RL1 YRDC NUDT7 MRPL18 MTHFD2L NKRF PDGFB ZNF213 OPA1 PICALM METTL8 MRPS25 PRR29 OGFOD3 PAFAH1B2 NAA20 PBX2 ORMDL3 RPL13 NFAM1 NEMP1 POLQ MYNN PDE4DIP MOGS OAT NUP210 NEDD4 PIWIL4 PIP4P1 PFKFB3 PMPCA TMLHE PIM1 PI4K2B PTPN11 RASGRP2 NEDD4L NUDCD2 NLRC3 SERPINB2 RANBP10 MRPL45 OXSR1 POLD1 LY96 ODC1 MTMR2 LAT2 NEFH RUNX3 NUP93 PDHB PTGER2 PAQR4 PRMT2 PZP MBTPS1 TMEM131L TSNAX GSTM4 PEAK1 POLR1D NUDT12 SPATA2L RDH10 PLEKHA5 MAPRE2 MPV17 MGAT1 PRR14L PRPF31 PLAT NCKAP1L PCNX2 TSG101 PRDX5 NIM1K MNAT1 PITPNC1 RUSC2 MX1 RHOBTB2 PHAX PITRM1 PHF7 MRGBP PDE1B PSTPIP2 PHF13 NADK POLR2K LDAH USP9X NCAPD2 SP100 P2RY10 JAK1 POLDIP3 MAST4 PPRC1 TYSND1 PELP1 RNF38 RAB33B PLXND1 NBDY PPP1R14B RPS14 NFATC3 POU2AF1 RTN4R PHKG1 PGS1 PDE6D MCM5 PIK3CD OGG1 MFSD11 SEC14L2 PSMC3 PNN TNFSF12 MKRN1 OLFM2 PPP1CA NR4A3 P2RX1 MYO6 PPIB LRRC8C MRPS26 MRPL38 RILPL2 SMARCE1 LGALS3 LITAF PGRMC1 MPP1 PACS2 PHC1 TEC MCCC1 PLCG2 NRBF2 NDUFAF5 LYZ POLR3E RALGPS2 KIF11 SLC4A7 SH3BP5 NOL6 NSF NDUFA8 MYO7A THAP3 INTS6L MUC1 MRPL52 RGS5 PHLDA1 MTOR MZT1 MPEG1 MLX NFKB1 NFIC NINJ1 RAP1GDS1 PITPNM2 NUP98 VPS11 PIGF SAMD10 PCYT2 PELO NAA50 PHRF1 NR1D2 PTPN12 ST6GALNAC2 MSI2 PARP8 MRPL1 NANP NACC1 ZNF483 PAG1 PRPS1 KIF22 TRIP12 NEIL1 MCM10 SLC16A1 S1PR1 NDUFB2 NKG7 PDK3 NFATC1 MYPOP PARP6 PIGA RAI1 PDCD5 MRPS12 SETD6 NUDT4 MAPRE1 PARP3 MLLT6 PTPN9 S100A6 NAMPT PSEN2 POLI ZNF471 MTR SYNE1 PIP5K1A PDE6B MRPS18B MKLN1 SEC61A2 RAPGEF2 MTO1 PITHD1 PRKCE PEX5L NUSAP1 MTHFD2 TTC12 PERP MYCBP2 SLC2A13 POMP PLCD4 PDCD4 LPP PSMD1 PSMD3 ZNF8 NACC2 MFHAS1 PARP2 NCBP2 PRKAR1B PITPNM1 RPA2 MAP4K1 TLK1 PHLPP2 PHF10 PLAGL1 KIF2C PMVK NAA25 SPDYA OLR1 LXN PNKP SLAMF1 MED12 NUP58 NTHL1 SLC30A6 KBTBD7 MAPK14 TMED3 PECR PCGF3 PSMG3 MZB1 NFIA SNX24 MCM2 NCKIPSD NOP14 NUDT17 MIPEP MTCH2 TOR1AIP1 PREB LRCH1 MRPL19 MPHOSPH10 RETREG2 NSL1 SEMA4B RGS16 TSPAN6 MTF2 POMGNT1 PLD4 NTMT1 NME3 MAD2L2 PHIP PATJ MEF2A PFN2 PHF1 NHP2 NFKB2 NAB2 POLR3F PRG4 ULK2 NMI ITM2C NDUFAF1 MED13 RAD52 PCGF6 PTP4A3 NID1 NSMAF RALB TOMM40L MMP24 MTDH NPEPL1
Column: BLOODA_ADV-2025-015894-mmc3.xlsx-Gene_Sets-Unnamed_98

Paper: PMC12305223 (part 15 of 27)
